Paper: PMC4871856
Gene lists read by software from the paper's tables and supplementary files (Rummagene). Names were converted to human gene symbols, whatever the organism studied; row order is not kept.

Column: Table2.XLSX-iRegulon-Unnamed_1
Caption: The predicted transcriptional regulators with normalized enrichment scores (NES) >3 are shown in Table **S2**  Transcription factors potentially regulating DEGs common to the three rodent models of light-induced retinopathy  Click here for additional data file
Genes (7): EP300, GATA3, JUND, POLR2A, STAT1, STAT3, TF

Column: Table1.XLSX-GSE10528-Unnamed_1
Caption: differentially expressed in animals exposed to intense light compared with normal light conditions (Table **S1**)  DEGs in each rodent model of light-induced retinopathy. S1-1 DEGs in a mouse model of light-induced retinopathy (GSE10528). S1-2 DEGs in a rat model of light-induced retinopathy (GSE22818). S1-3 DEGs in a mouse model of light-induced retinopathy (GSE37773)  Click here for additional data file
Genes (261): A2M, ACADL, ADAMTS1, AGPAT3, AGTPBP1, AHR, AKAP12, ALDH1L1, ALDH3A1, ANKRD33, ANKRD6, ANTXR2, ANXA2, ANXA7, AQP1, ARHGAP24, ARHGDIA, ARMH4, ARR3, ASS1, ATF5, ATP1A1, B2M, B4GALT5, BBS9, BTC, CA7, CCDC126, CCN4, CCND1, CD151, CD44, CDH2, CDK4, CDR2, CDS1, CEBPD, CFI, CHL1, CKMT1B, CKS1B, CNGA1, COL19A1, COL25A1, CORO1C, CP, CPLX2, CRYM, CTSH, CTSZ, DDAH1, DMD, DNAI4, DNTTIP2, DOCK1, DPF3, DRD4, DUSP6, EBPL, EDN2, EDNRB, EIF4A1, EPB41, EPB41L2, ERCC1, ESRRB, ETF1, ETV5, FABP12, FAIM, FAM107A, FAM161A, FAM3C, FBL, FLNA, FLOT2, FNIP2, FOS, FTL, FYRD1, GAB1, GADD45B, GAP43, GAS7, GBP4, GBP6, GLUL, GNAT2, GNB1, GNB3, GNGT1, GPX3, GPX8, GRTP1, GZMM, HEATR5A, HFE, HLA-A, HSP90AB1, IFITM2, IFITM3, IL33, IL6ST, INF2, IPO4, IPO5, IRF7, IRF9, ITGB1, JAG1, JAM2, JUN, KATNIP, KCNE2, KCNV2, KITLG, KLF6, KLHL18, KPNB1, LAMP2, LGALS1, LGALS3, LGALS3BP, LITAF, LMAN1, LMNA, LRRC2, LRRFIP1, LY6H, MAPRE1, MCL1, MEF2C, MEIS2, MGST1, MPZL1, MRPL52, MRPS25, MSN, MTFR1, MYH9, MYLK, MYO10, MYO5B, NAV2, NDUFA12, NECTIN3, NHP2, NME2, NPM1, NR2E3, NRL, NT5E, NTM, NUDT6, NUPR1, NXNL2, OLFML3, OPN1LW, OPTN, OSBPL6, OSMR, PARP3, PDE2A, PDE6G, PDIA5, PDPN, PFN1, PHLDA1, PIAS3, PITPNM3, PKIG, PLA2R1, PNPLA3, POLD4, POLG2, PPEF2, PPM1N, PPP1R14B, PPP3CC, PROS1, PSME2, PUM3, RABGEF1, RAI14, RBM17, RBP1, RDH10, REEP6, RHOC, RND3, RP1L1, RPGRIP1, RPL12, RPLP0, RPS27L, RRAS, RS1, S100A10, S100A6, SAMD11, SAXO6, SDCBP, SEC22C, SEC61A1, SERPING1, SERPINH1, SGPL1, SH2D1A, SH3YL1, SLC14A1, SLC16A1, SLC17A7, SLC24A1, SLC26A2, SLC5A3, SOX2, SPATA1, SPC25, SRI, SRM, SRR, STARD7, STAT1, STAT2, STAT3, STT3A, STX3, STYX, SULF1, SULF2, SUSD3, TAGLN2, TAPBP, TARS1, TGFB2, TLCD3B, TMEM229B, TMEM35A, TMEM86B, TNFAIP3, TNNT1, TPM3, TRIM25, TSC22D4, TSPAN4, TST, TTR, TUBB, TUBB2B, TULP3, UAP1L1, UCKL1, VIM, VOPP1, WDR31, WDR46, WFS1, WHRN, WWTR1, XIAP, ZDHHC2

Column: Table1.XLSX-GSE22818-Unnamed_1
Genes (255): A2M, AARS1, ABCC1, ADAMTS1, ADAMTS4, AGT, AHR, ALPL, AMOTL2, ANGPTL4, AQP1, ARID5A, ARL5C, ASNS, ATF3, B3GNT5, BFSP1, BIRC3, BMP3, BTBD3, C1S, CA14, CA6, CARS1, CASP3, CAV1, CCL13, CCL4, CCL7, CCN1, CCNB1IP1, CCND2, CD44, CD46, CD74, CD93, CERK, CFAP141, CH25H, CHI3L1, CHST3, CHSY1, CLDN16, CLSPN, CLUL1, CNGB1, CP, CROT, CSF1, CXCL11, CXCL16, DEPDC7, DLG1, DUSP6, EBPL, EDN2, EFHD1, EPHA2, ERMN, ESR2, ESRRB, ETV6, EZR, FAS, FGF2, FGL2, FLOT2, FOS, FOSL1, FSCN2, GADD45G, GALE, GBP5, GDF15, GEN1, GFAP, GJB6, GK, GRAMD2A, HERC6, HHATL, HK2, HMGB2, HMOX1, HSPB1, IARS1, ICAM1, IFITM2, IFT57, IL13RA1, IL17RB, IL1B, IL20RB, IL23R, IL6ST, IPO5, IRF1, IRF9, IRGM, ITGB1, JUN, JUNB, KLHL29, KNL1, KREMEN1, KRT12, KRT19, LAD1, LAMB3, LAMC3, LARS1, LCN2, LDHC, LGALS3, LGSN, LHX2, LIM2, LITAF, MAK, MAP2K4, MAP3K6, MIOX, MLF1, MMP13, MMP3, MSN, MT1E, MT1H, MTHFD2, MX1, MYC, MYD88, MYOM2, NES, NFE2L2, NFKB1, NFKB2, NFKBIE, NFKBIZ, NRL, OAS1, OASL, OPTN, OSMR, PARP14, PARP9, PCARE, PDE6H, PDE8A, PDPN, PITPNM3, PLA2G5, PLAT, PLAU, PLEKHA8, PLP1, POSTN, PROS1, PRTG, PTGS2, PTPN1, RAB32, RAC2, RBM41, RBMS2, RBP3, RDH10, RDH8, REEP6, RGR, RHPN2, RIOX2, RND1, RNF125, ROM1, RPS6KA2, RSAD2, S100A10, S100A6, SAMD4A, SAMD7, SAMD9, SAMD9L, SBNO2, SELE, SELP, SEMA3F, SEMA7A, SERPINA3, SERPINE3, SLC11A2, SLC13A5, SLC14A1, SLC15A3, SLC1A5, SLC24A1, SLC25A10, SLC25A30, SLC26A2, SLC26A8, SLC29A1, SLC31A2, SLC38A2, SLC40A1, SLC7A1, SLC7A11, SLCO1C1, SMARCD1, SNTG2, SOCS2, SOCS3, SOD2, SPEG, SPRY2, SRD5A2, SRPK3, STAT1, STAT3, STC1, STEAP4, SUSD3, TACSTD2, TAF4B, TAGLN2, TAOK3, TAP1, TARS1, TBC1D15, TGM1, THG1L, TIMP1, TM4SF1, TMEM108, TMEM116, TMEM171, TNF, TNFAIP2, TNFRSF1A, TNFRSF9, TNIP2, TRHR, TRIB3, TRIM21, TRIM25, TRPM2, TTR, TUBB6, UPP1, VAX2, VWA5A, WIF1, WNT7A, ZC3HAV1, ZFP36, ZNF217

Column: Table1.XLSX-GSE37773-Unnamed_1
Genes (786): A2M, ABCA4, ABCA6, ABCC1, ABCG1, ABCG2, ABHD14B, ABHD2, ABRACL, ACADL, ACADM, ACBD6, ACBD7, ACTB, ACVR1, ADAMTS1, ADAMTS3, ADAR, AFG3L2, AGPAT3, AGTPBP1, AHR, AKAP12, AKR1B1, AKT2, ALAD, ALDH1A3, ALDH1L1, ALDH3A2, ALPK1, ANGPT1, ANKFY1, ANKRD28, ANKRD33, ANO10, ANO2, ANO6, ANTXR2, ANXA1, ANXA2, ANXA3, ANXA4, ANXA5, ANXA7, AOX1, AP2A2, APOC1, APOE, AQP1, ARAP2, ARHGAP10, ARHGAP24, ARHGAP42, ARHGDIA, ARHGDIB, ARHGEF2, ARHGEF3, ARID5B, ARL13B, ARL5A, ARMH4, ARPC1B, ARR3, ASNS, ATF3, ATF7, ATG16L1, ATIC, ATP11B, ATP1A1, ATP8A2, AXL, B2M, B4GALT5, BAG3, BAZ1A, BBS7, BBS9, BCL3, BCL6, BTC, C3, C3AR1, C5orf34, C9orf85, CA13, CACNA1F, CAP1, CAPN2, CAPNS1, CAPRIN2, CARHSP1, CASP1, CASP3, CASP4, CASP7, CASP8, CCDC126, CCDC85A, CCL13, CCL7, CCN1, CCN6, CCND1, CCR9, CD151, CD44, CD47, CD63, CD68, CD9, CD93, CDAN1, CDC14A, CDH13, CDHR1, CDKL5, CDKN2C, CDS1, CEBPD, CEMIP2, CENPE, CFAP184, CFAP206, CFI, CH25H, CHI3L1, CHL1, CHST11, CHST3, CKS1B, CLEC2D, CLIC4, CMTM3, CMTM5, CNGB1, CNGB3, CNN3, COL4A3, CORO1C, CP, CRB1, CRTAP, CRX, CRYBA1, CRYM, CSF1, CTNNA1, CTNNAL1, CTSC, CTSH, CTSZ, CXCL16, CYBB, CYP1B1, DAP, DAPL1, DAXX, DCBLD1, DCTD, DDAH1, DDX21, DDX60, DENND2A, DGKB, DGKE, DHRS1, DIO2, DMD, DNAH7, DNAJB1, DOC2B, DOCK1, DPF3, DRC3, DRC9, DSC2, DUSP10, DUSP16, DUSP6, DYRK2, E2F6, EBP, EBPL, ECE2, ECI2, EDN2, EDNRB, EEF1B2, EFEMP2, EFHD2, EGLN3, EIF1AY, EIF2AK2, EIF2AK3, EIF3B, EIF4A1, EIF4G1, ELL2, ELMOD2, ELOVL1, ELOVL4, ELOVL7, EMP1, ENDOU, ENPP2, EPB41L5, EPHA7, EPHX2, EPS8, ERAP1, ERC1, ERICH2, ETNPPL, ETS1, ETS2, ETV6, EXT1, EZR, F2RL1, F3, FAIM, FAM107A, FAM149A, FAM161A, FAM3C, FAM78B, FAS, FBL, FGF2, FGFR1, FLNA, FLOT1, FMNL2, FN1, FNDC1, FNIP2, FOS, FOSB, FRZB, FSAF1, FSCN2, FSD1L, FTL, FTSJ3, FXYD5, FYB1, FYRD1, GAB1, GADD45B, GADD45G, GAP43, GATM, GBP4, GBP5, GEN1, GFAP, GLB1L3, GLCCI1, GLO1, GLRA1, GLRA3, GLUL, GNA13, GNAL, GNAT2, GNB3, GNB5, GNG12, GNL3, GPATCH4, GPR152, GPR37, GPSM2, GPX8, GRAMD1B, GRIA1, GRTP1, GTF3A, GUCA1B, GULP1, HAP1, HBEGF, HCLS1, HEATR5A, HEG1, HELB, HERC3, HERC6, HEY2, HFE, HKDC1, HLA-B, HMCN1, HMGA2, HMGB2, HMOX1, HOOK3, HSD17B2, HTR3A, IDH2, IFI27, IFI44, IFIT2, IFITM2, IFNAR2, IFT57, IGSF10, IGSF9, IL10RB, IL1B, IL1R1, IL1RAP, IL2RG, IL33, IL6ST, IMPDH1, IMPDH2, IMPG2, INPP5F, IPO4, IPO5, IRAK3, IRAK4, IRF1, IRF2, IRF7, IRF8, IRF9, IRGM, ISG15, ITGA4, ITGA6, ITGAV, ITGB1, ITGB8, JAG1, JAM2, JUN, JUNB, KCNE2, KCNIP3, KCNV2, KCTD4, KITLG, KLF6, KLHL18, KLHL23, KLHL29, KPNA2, KREMEN1, LAMP2, LAP3, LAYN, LCA5, LCN2, LCP1, LDB2, LGALS1, LGALS3, LGALS3BP, LIN7A, LIN9, LITAF, LIX1L, LMO1, LPL, LRRC2, LRRC66, LRRC8C, LRRFIP1, LRRTM2, LY6E, LYN, LYNX1, LYPLA2, MACIR, MAGT1, MAN1A1, MANBA, MAOA, MAP3K1, MAP3K20, MAP3K8, MAPRE1, MATN2, MCL1, MCM4, ME1, MEF2C, MERTK, MEST, MET, METTL1, MGP, MGST1, MICU2, MIDN, MKX, MLF1, MMD, MMD2, MMP14, MOSPD2, MPP7, MPPED2, MPZL1, MRAS, MRPL52, MRPS18B, MRPS25, MRRF, MSN, MSR1, MT1E, MT1H, MTFR1, MUC1, MVP, MYC, MYD88, MYO10, MYO1D, MYO1E, MYO5B, MYOF, MZT2B, NADK2, NAMPT, NAV2, NAV3, NDRG2, NDUFA3, NDUFAF6, NES, NET1, NETO2, NFKB1, NFKBIA, NFKBIZ, NIPSNAP3B, NLN, NLRC5, NME5, NMI, NOP58, NR2E3, NR4A1, NRL, NRP1, NSUN4, NT5E, NTM, NUDT6, NUPR1, NXNL2, OCIAD2, OGFR, OPN1LW, OPTN, OSBPL3, OSBPL6, OSMR, P2RY1, PARP12, PARP14, PARP3, PARVA, PBDC1, PCARE, PCDHB11, PCOLCE2, PCSK1, PDE2A, PDE3B, PDE6A, PDE6B, PDE6D, PDE6G, PDE6H, PDE7B, PDPN, PEG10, PENK, PFKFB2, PFN1, PGM2, PHGDH, PHLDA1, PHLPP2, PIAS3, PIEZO1, PINX1, PIP4K2C, PIP5K1B, PITPNM3, PKIG, PKP2, PLA2G5, PLA2R1, PLAT, PLCH2, PLEKHA2, PLIN2, PLK2, PML, PNPLA2, PNPT1, PODXL, POLA2, POLD4, POLG2, POLR2L, PPARGC1A, PPARGC1B, PPEF2, PPM1K, PPP1R14B, PPRC1, PRDM9, PRELID2, PRKD1, PRKG2, PROS1, PRPF31, PRPS2, PRSS23, PRTG, PSMB10, PSMB8, PSMB9, PSME1, PSME2, PTBP1, PTCH1, PTCHD1, PTGS2, PTN, PTP4A1, PTPN1, PTPN2, PUM3, PVALB, QRFPR, R3HCC1L, RAB12, RAB31, RABGEF1, RABGGTA, RAI14, RAP2A, RASGRP1, RASSF8, RAVER2, RBBP8, RBM17, RBM18, RBP1, RCN1, RCN3, RDH10, RDM1, REEP6, REL, RELA, RENBP, RGR, RGS13, RGS4, RHEBL1, RHOC, RHOJ, RIGI, RLBP1, RMDN3, RNASEL, RND3, RNF145, RNF149, RNF31, RNH1, ROCK2, RP1L1, RPE65, RPL12, RPLP0, RPLP1, RPS27L, RPSA, RRAS, RRH, RRP1B, RS1, RSAD2, RSU1, RTRAF, RUNX1, RWDD4, S100A10, S100A13, S100A6, SAMD9L, SAXO6, SBDS, SBNO2, SCUBE1, SDAD1, SDCBP, SEC22C, SEC61A1, SERPINA3, SERPINB2, SERPING1, SETDB2, SFXN5, SGPL1, SH2D1A, SH3BGRL3, SH3PXD2A, SH3PXD2B, SH3YL1, SHC1, SHISA5, SHISAL2B, SINHCAF, SKAP2, SLC13A5, SLC14A1, SLC15A2, SLC16A1, SLC16A6, SLC17A1, SLC17A4, SLC17A7, SLC1A1, SLC20A2, SLC24A1, SLC25A30, SLC25A35, SLC25A37, SLC26A2, SLC38A3, SLC39A1, SLC39A10, SLC41A1, SLC50A1, SLC5A3, SLC66A3, SLC6A12, SLC7A11, SLC9A7, SLCO1C1, SMAD3, SNTG2, SNX25, SNX7, SNX9, SOCS2, SOCS3, SOX2, SOX30, SPATA6, SPC25, SPIDR, SPP1, SPRED1, SPRY2, SQSTM1, SRI, SRM, STAT1, STAT2, STAT3, STEAP4, STX19, STYX, SUCLG2, SUGCT, SULF1, SULF2, SUSD3, SYT12, TAF1D, TAF4B, TAGLN2, TAOK3, TAP1, TAPBP, TARS1, TBC1D32, TBC1D8, TCEANC2, TCIM, TEAD1, TEAD3, TF, TFPT, TGFB2, TGIF1, TGM1, TGM3, THG1L, THUMPD3, TIMP1, TIMP2, TIMP3, TIRAP, TLCD3B, TLN2, TLR2, TLR3, TM4SF1, TMBIM1, TMEM165, TMEM218, TMEM35A, TMEM98, TNFAIP2, TNFAIP3, TNFRSF12A, TNFRSF1A, TNIP2, TNNT1, TNNT2, TOR3A, TP53, TPM3, TRAF3IP3, TRDN, TRIM21, TRIM25, TRIM36, TRIM56, TRIM6-TRIM34, TSPAN6, TST, TTC8, TTLL12, TTR, TUBB2B, TUBB6, TUBE1, TWF1, TXNDC17, TXNRD1, TXNRD3, TYROBP, UACA, UCKL1, UCP2, UHMK1, UNC119, UNC5D, UPP1, UQCRH, USH2A, USP12, USP33, USP45, UTP14A, VAT1, VAV3, VCAM1, VIM, VLDLR, VOPP1, VPS28, VTN, VWA5A, WDR1, WDR12, WDR17, WFS1, WSB1, WWTR1, XAF1, XIAP, YBX3, YPEL4, ZC3HAV1, ZDHHC22, ZFP36, ZFP36L1, ZFYVE28, ZNF516, ZSCAN29

Column: fphar-07-00126.nxml--Symbol
Caption: transcriptome datasets from studies examining the retinas of rodents exposed to different light conditions. GSE**1**  DEGs common to the three rodent models of light-induced retinopathyA2MADAMTS1AHRAQP1CD44CPDUSP6EBPLEDN2FOSIFITM2IL6STIPO5IRF9ITGB1JUNLGALS3LITAFMSNNRLOPTNOSMRPDPNPITPNM3PROS1RDH10REEP6S100A10S100A6SLC14A1SLC24A1STAT1STAT3SUSD3TAGLN2TARSTRIM25
Genes (37): A2M, ADAMTS1, AHR, AQP1, CD44, CP, DUSP6, EBPL, EDN2, FOS, IFITM2, IL6ST, IPO5, IRF9, ITGB1, JUN, LGALS3, LITAF, MSN, NRL, OPTN, OSMR, PDPN, PITPNM3, PROS1, RDH10, REEP6, S100A10, S100A6, SLC14A1, SLC24A1, STAT1, STAT3, SUSD3, TAGLN2, TARS1, TRIM25
